Gene lists read by software from the paper's tables and supplementary files (Rummagene). Names were converted to human gene symbols, whatever the organism studied; row order is not kept.

Genes (8): CNR2, CYP2B6, MACROD2, MOXD1, OR10H2, PPP1R3A, PPP1R9A, RB1
Column: 41598_2023_31701_MOESM2_ESM.xlsx-Supplementary_Table_1-Gene
Caption: The samples were genotyped using the Illumina Infinium Global Screening Array (“Methods”). We selected 7,92**1**  Supplementary Tables

Paper: PMC10033677
